Paper: PMC4190879
Gene lists read by software from the paper's tables and supplementary files (Rummagene). Names were converted to human gene symbols, whatever the organism studied; row order is not kept.

Column: mgg30002-0438.nxml--Gene
Caption: We found 18 rare ClinVar variants for other autosomal dominant diseases (Table **4**)  Putative disease variants reported to cause other autosomal dominant diseasesFLGSCN9AWNT10ANKX2-5TNXBBLKNAT1SOX17ZFPM2TNFRSF1ARXFP2BMP4SEMA7ASSTR5SLC9A3R1MC4RLDLR
Genes (17): FLG NAT1 ZFPM2 TNXB SCN9A RXFP2 NKX2-5 MC4R WNT10A SEMA7A TNFRSF1A BLK NHERF1 SSTR5 SOX17 BMP4 LDLR
